Paper: PMC10994412
Gene lists read by software from the paper's tables and supplementary files (Rummagene). Names were converted to human gene symbols, whatever the organism studied; row order is not kept.

Column: medi-103-e37624-s001.docx-0-gene
Genes (11): ATM BRAF ATR BTG1 BCL7A BIRC2 BIRC3 ATRIP CARD11 CCND1 ANK2

Column: medi-103-e37624-s001.docx-0-gene_1
Genes (11): CDKN1B DNMT3A CDKN2A DIS3 CUL4B CRBN DKK1 CYLD CDKN1C CDKN2C DDB1

Column: medi-103-e37624-s001.docx-0-gene_2
Genes (11): FAT4 TENT5C EGFR EGR1 FGFR3 IRF4 FAT1 KDM6A HRAS FGFR2 DUSP2

Column: medi-103-e37624-s001.docx-0-gene_3
Genes (11): NEB LTB NR3C1 PRKD2 PRDM1 NCKAP5 NRAS MYC MAX KRAS KMT2A

Column: medi-103-e37624-s001.docx-0-gene_4
Genes (8): RB1 VCAN ZFHX4 TRAF3 TRPA1 SPEN TP53 XBP1
